Paper: PMC8291886
Gene lists read by software from the paper's tables and supplementary files (Rummagene). Names were converted to human gene symbols, whatever the organism studied; row order is not kept.

Column: KBIE_11_1847398.nxml--Gene_name
Caption: 4b,c. The detailed information of DEPs for constructing the prognostic signature was summarized in **Table 1**  The detailed information of differentially expressed proteins for constructing the prognostic signatureAADATADH1CAKR7A3CALML3CDK1DESEHD3ENO3FBP2GPD1IL33LOXL2MDKMKI67P4HA1P4HA2PGM5PHYHD1PLCXD3PLIN4PRKAR2BPRPHSFNSRPX
Genes (24): GPD1 MDK PRPH CDK1 MKI67 PLCXD3 PLIN4 CALML3 IL33 P4HA2 FBP2 SFN AKR7A3 SRPX LOXL2 ADH1C PRKAR2B PGM5 PHYHD1 ENO3 EHD3 P4HA1 AADAT DES
